Gene lists read by software from the paper's tables and supplementary files (Rummagene). Names were converted to human gene symbols, whatever the organism studied; row order is not kept.

Genes (6): APOE, BAG6, C6orf47, CNGA1, CNGA2, PRB3
Column: 11356_2023_Article_27883.pdf-7-Fuel_type; 11356_2023_27883_MOESM1_ESM.docx-7-Fuel_type
Caption: For this purpose, a structured data collection form was used (see Supplementary Information, Table **S1**)  (DOCX 220 kb)

Paper: PMC10257486
